Paper: PMC7473498
Source: Rummagene, which extracts columns of genes from supplementary tables. Genes are given as human symbols even where the study used another organism, and not in the table's order.

Column: fgene-11-00951.nxml--Gene
Caption: data in the discovery subset was >94% for four out of five imputed genes (**Table 3**)  Accuracy of HLA imputation of the five genes where a candidate allele was identified by HTS in the discovery cohortHLA-BHLA-CHLA-DQA1HLA-DQB1HLA-DRB1
Genes (5): HLA-C, HLA-B, HLA-DRB1, HLA-DQA1, HLA-DQB1
